Paper: PMC5982125
Source: Rummagene, which extracts columns of genes from supplementary tables. Genes are given as human symbols even where the study used another organism, and not in the table's order.

Column: sensors-18-01506.nxml--Features
Caption: compare our approach with traditional assistive technologies, which are not limited to vision-based solutions. **Table 8**  Maturity analysis according to [8]F1F2F3F4F5F6F7F8F9F10F11F12F13F14Total
Genes (10): F8 F9 F10 F5 F12 F7 F2 F3 ATP5PF F11
